Gene lists read by software from the paper's tables and supplementary files (Rummagene). Names were converted to human gene symbols, whatever the organism studied; row order is not kept.

Genes (14): RTN4R, CYB5R2, INF2, ANKS1A, PKP4, ILDR2, PPFIA3, GRHL2, C1QTNF4, GAB1, PITX1, TBX15, HOXA10, PITPNM2
Column: oncotarget-11-4803.nxml--Gene_name
Caption: 16 gene promoters that are commonly hypermethylated in tumor tissues compared with nontumor tissues (**Table 1**)  Genes with hypermethylated CpG sites in HCC tissuesTBX15PITX1ILDR2GRHL2LOC146880RTN4RINF2CYB5R2GAB1PITPNM2C1QTNF4KIAA0664PPFIA3HOXA10PKP4ANKS1A

Paper: PMC7779253
